Paper: PMC6197705
Source: Rummagene, which extracts columns of genes from supplementary tables. Genes are given as human symbols even where the study used another organism, and not in the table's order.

Column: mmc2.docx-0-Supplemental_Table_1_Stem_cell_pluripotency_gene_expression_relative_quantity_after_different_treatments
Caption: Supplementary Materials
Genes (91): NOG, GCG, EEF1A1, NES, GABRB3, TFCP2L1, OLIG2, IL6ST, COL2A1, FOXA2, CD9, POU5F1, COMMD3, PECAM1, COL1A1, HBZ, TERT, RUNX2, IAPP, MNX1, LAMB1, CDH5, SOX2, GAL, GATA6, DNMT3B, EOMES, DDX4, GATA4, IFITM2, TH, PTEN, PTF1A, LIFR, DES, NODAL, GAPDH, GRB7, LAMA1, GFAP, SYP, INS, FOXD3, LIN28A, CRABP2, GCM1, LEFTY1, KRT1, HBB, PODXL, PDX1, PAX4, SERPINA1, IFITM1, NPPA, ACTC1, LAMC1, SST, SEMA3A, TBXT, CDX2, SOX17, FN1, WT1, GBX2, NR6A1, ZFP42, FLT1, KIT, MYF5, ISL1, SYCP3, BRIX1, PAX6, NEUROD1, NR5A2, SFRP2, REST, UTF1, AFP, CTNNB1, RAF1, CD34, ACTB, FGF5, GDF3, TAT, LEFTY2, CRIPTO, MYOD1, FGF4

Column: mmc2.docx-3-Gene
Caption: Supplementary Materials
Genes (41): ORC1, CD44, GPATCH4, ZWINT, NOP56, PRMT6, IL33, RFC3, BCL11B, FAM111B, MCM10, DAW1, FST, CDC6, SOX9, NCAPG, CDC25A, E2F8, SERPIND1, UHRF1, DCLK1, S100A8, PSMC3IP, MCM3, DNAJC9, MCM2, CDC45, MCM4, RRM2, ZNF367, GINS2, DTL, ITK, CCNE2, MCM5, IL33R, BRCA1, MT1M, CDCA7, CHAC2, RBL1
